Source: Rummagene, which extracts columns of genes from supplementary tables. Genes are given as human symbols even where the study used another organism, and not in the table's order.

Genes (13): GALNT2 LPA ABCA1 ZNF648 NPC1L1 APOC1 F2 PSKH1 SCARB1 STARD3 LILRA3 ST3GAL4 CETP
Column: biomedicines-10-00259.nxml--Gene
Caption: of data on the regulatory potential of the studied gene polymorphisms is shown in **Table 12**  Summary of data on the regulatory potential of the studied gene polymorphismsConservatismABCA1APOC1CETPCOBLL1F2GALNT2LILRA3LPANPC1L1PLTPPSKH1ST3GAL4STARD3ZNF648SCARB1PPP1R3B

Genes (19): LPA PLTP LILRA3 PSKH1 CETP PPP1R3B SCARB1 ZNF648 ST3GAL4 TEAD1 APOC1 STARD3 GALNT2 CTSG NPC1L1 GC ABCA1 COBLL1 F2
Column: biomedicines-10-00259.nxml--Gene_SNP_ID

Paper: PMC8868589
